Paper: PMC11446284
Source: Rummagene, which extracts columns of genes from supplementary tables. Genes are given as human symbols even where the study used another organism, and not in the table's order.

Column: sciadv.ado8231_sm.pdf-21-Gene; sciadv.ado8231_sm.pdf-21-Ensembl_ref
Genes (24): ACSL3, ACTB, AR, AURKB, BIRC5, CCNE1, CTH, ESRP1, EZH2, FKBP5, GAPDH, H3-3A, HIRA, KLK2, KLK3, MYC, NKX3-1, PLPP1, PRKDC, RAB3B, SRSF6, STEAP1, TMEM41B, TP53
